Paper: PMC3057973
Gene lists read by software from the paper's tables and supplementary files (Rummagene). Names were converted to human gene symbols, whatever the organism studied; row order is not kept.

Column: pone.0017442.s003.docx-0-Gene_Symbol
Caption: significantly different in expression (p<0.01) between lungs from patients with mild and moderate COPD (**Table S1**)  List of 46 genes associated with COPD severity identified by class comparison analysis.(DOCX)  Click here for additional data file
Genes (23): KDR, HSPB8, SECISBP2, ETS2, PFN2, PROSER1, ACSL3, PER1, PTGDS, MCL1, SPON1, CYBRD1, TGM2, MYLK, CCR1, ELF1, SCARB1, NNMT, THBS1, HLA-DPB1, COL6A3, TRIT1, S100A8
